Paper: PMC9110128
Source: Rummagene, which extracts columns of genes from supplementary tables. Genes are given as human symbols even where the study used another organism, and not in the table's order.

Column: 5443709.f1.docx-0-Gene
Caption: Table S1: Molecular functional annotation of top 100 differential genes in all cancer species analyzed. Table S2: DEGs used by cancer species to distinguish between R and PD samples  Click here for additional data file
Genes (77): SFXN2, SLC4A4, APLN, ACHE, AQP3, OR9G1, BSND, RER1, CCDC32, MYO16, CERCAM, SOCS1, OR5T1, TEX19, RBM45, DAPK2, OR1L8, TPO, HCN2, CDC42EP3, APCS, ZNF286A, KCNQ5, PTPRN, PHACTR3, RNF123, CACNG2, DNAJC6, CRACD, MMACHC, ZBTB18, SSUH2, BCHE, KCNH8, DRP2, MDC1, P2RX6, REG1B, ACER1, RNF220, NUTM2B, TRPV2, GRAPL, DGKG, UFC1, TM4SF5, FSD1, H2BC1, EOLA1, PRUNE2, DTX1, EFNA2, DDX31, RAMAC, CLDN6, TMEM25, DYM, PDGFD, SNAP25, CASK, ENPP3, SCG3, QKI, TUBA3E, CLIP2, PDIK1L, PDS5A, DDAH1, PEX5L, TRIM9, ESR1, PSKH2, UCP2, TUBB4A, KLHL4, BCL9L, DPYSL2
